Paper: PMC5308654
Source: Rummagene, which extracts columns of genes from supplementary tables. Genes are given as human symbols even where the study used another organism, and not in the table's order.

Column: oncotarget-07-61325-s002.docx-0-Supplementary_table_1_List_of_43_differentially_expressed_genes_identified_by_microarray_1; oncotarget-07-61325-s002.docx-1-Supplementary_table_2_Comparison_of_the_expression_of_genes_between_SVR_and_non-SVR_1; oncotarget-07-61325-s002.docx-2-Supplementary_table_3_Comparison_of_the_expression_of_genes_between_cEVR_and_non-cEVR_1; oncotarget-07-61325-s002.docx-3-Supplementary_table_4_Comparison_of_the_expression_of_genes_between_RVR_and_non-RVR_1
Caption: the PBMC samples (SVR n = 4; non-SVR n = 3) during pegIFN/ribavirin therapy (**Supplementary Table S1**)
Genes (42): ACAA1, APOBEC3A, CCL2, CCL8, CD300E, CTSL, DDX60, DHX58, EIF2AK2, EPSTI1, FCER1A, FFAR2, GNG11, HERC5, HERC6, HESX1, IFI27, IFI44, IFI6, IFIH1, IFIT1, IFIT2, IFIT3, IFIT5, IFITM3, ISG15, JUP, LAMP3, LGALS3BP, MX1, MX2, OAS1, OAS3, OASL, PGAP1, PLSCR1, PNPT1, PPBP, RSAD2, SERPING1, SIGLEC1, USP18

Column: oncotarget-07-61325.nxml--Symbol
Caption: > 1.7 and p-value < 0.05 were present at both weeks 1 and 4. (**2**)  List of gene panelLOC26010IFI44RSAD2HERC5HERC6DDX60IFITM3SERPING1
Genes (7): DDX60, HERC5, HERC6, IFI44, IFITM3, RSAD2, SERPING1
